Paper: PMC9731492
Gene lists read by software from the paper's tables and supplementary files (Rummagene). Names were converted to human gene symbols, whatever the organism studied; row order is not kept.

Column: pone.0277242.s002.xlsx-supT2-S2_Table_List_of_primer_sequences_used_for_SNP_validation_on_upstream_region
Caption: USA according to the manufacturer’s protocol. The primer list is shown in S1 and **S2**  List of primer sequences used for SNP validation on upstream region.(XLSX)  Click here for additional data file
Genes (15): KIF21B, SNTA1, CTRL, MYLK4, CD276, PKD1L2, SIRT6, HNRNPM, CAV3, PRSS12, KCNQ1, NET1, NLRP13, UBR4, ANK2

Column: pone.0277242.pdf-1-FGF2
Genes (16): HKDC1, INTS8, HNRNPM, KIF11, MYLK4, KIF21B, LRBA, TLNRD1, HK3, MKI67, MDN1, GPATCH2, LRRC8E, MYBPHL, FSIP2, GUF1

Column: pone.0277242.pdf-1-NET1
Genes (15): POLRMT, NR5A2, PRSS57, NLRP13, PKD1L2, NLRX1, PZP, PTOV1, PIK3CG, PRSS12, PROKR1, NRIP1, PLCB4, RALGAPA1, PI4KA

Column: pone.0277242.pdf-1-REM1
Genes (16): SNAPC5, SHANK3, SIRT6, STK32B, TDRD6, SLC6A17, SND1, SDC1, RIMS1, TCTN3, SLC2A5, TGFBRAP1, RYR2, SYK, SIDT1, SNAPC4

Column: pone.0277242.pdf-7-SRF
Genes (5): ZIC1, GATA6, HES1, GATA3, POU5F1

Column: pone.0277242.pdf-8-NET1
Genes (10): CTRL, HNRNPM, SIRT6, KIF21B, PKD1L2, CD276, UBR4, PRSS12, MYLK4, NLRP13

Column: pone.0277242.pdf-8-SMAD1
Genes (10): SP4, GATA3, PPARG, ZIC3, NF1, TAL1, SMAD4, VDR, PPARA, POU6F1

Column: pone.0277242.s001.xlsx-supT1-S1_Table_List_of_primer_sequences_used_for_SNP_validation_by_Sanger_sequencing_on_exon_region
Caption: City, CA, USA according to the manufacturer’s protocol. The primer list is shown in **S1**  List of primer sequences used for SNP validation on exon region.(XLSX)  Click here for additional data file
Genes (21): TNFRSF6B, KCNH2, RIMS1, RYR2, WDR25, ANK2, PIK3CG, CTRL, KCNQ1, ERAP1, SCN5A, CELSR1, LRBA, ZNF174, RALGAPA1, SDC1, SIDT1, KCNJ5, CACNA1C, LRRC8E, ARHGAP22
